Paper: PMC7517826 (part 9 of 13)
Gene lists read by software from the paper's tables and supplementary files (Rummagene). Names were converted to human gene symbols, whatever the organism studied; row order is not kept.

Column: 13045_2020_941_MOESM14_ESM.xlsx-P38-Unnamed_0
Caption: BMMCs. We used Microwell-seq on three healthy donors and established the analysis pipeline (Fig. S**1**)  Additional file 14: Table S1. Marker genes of individual t-SNE map
Genes (1395): UBXN2B, GRB2, TENT5C, LASP1, ELAC2, GATC, JTB, GZMA, RIT1, SLC3A2, ZC3H8, IFIT3, ACYP1, SLC25A5, RAN, HMGA1, TSSC4, PAF1, PDS5A, NLE1, CKAP2, THOC1, CHTOP, MZT2B, N4BP1, PREB, GYPE, SLAMF7, BTG1, SPATA1, CLEC11A, YIPF4, TEFM, YARS1, ASF1B, RUBCN, CENPU, IFITM2, CEP85, WDR45B, FBXO28, TCF19, NUP37, B4GALT3, GOLGA5, EEF1D, IL32, SMIM3, IQGAP2, OS9, AURKB, CAT, HBS1L, NPW, TGIF2, PARVB, FAH, OSBPL8, YAE1, AHI1, SGK1, ASB8, MYCN, PCM1, TMEM214, STX3, ZNF605, ANO10, HMOX2, CA2, NDUFB11, KGD4, TIA1, NFYB, ATP6V1A, CHEK2, CENPN, GALNT2, RCSD1, ARID1B, CDCA7L, UTP23, UNC119B, MRPS10, IRF8, BTG2, HSF1, LCP2, EVI2B, VMA21, TECR, GGH, CTSL, YBX1, HLA-DOB, IFIT5, HUWE1, NUCKS1, CLMB, CCND3, CRELD2, ISOC2, PPIA, WDFY4, UQCRH, ARHGAP45, ZNF708, MED8, VCP, LMBR1L, TPRA1, MPHOSPH6, OAT, PPP2CA, HAT1, HMGN1, CYBB, NDUFB1, NOL4L, HIRIP3, S100A12, OAS1, ATOSA, P4HB, AK2, STX7, MEIS1, LILRB2, LMAN1, MRPL13, NOC4L, GBF1, PPP2R1B, TPM1, MAD2L1, RCHY1, EED, TGIF1, SUPT20H, RHOT1, IGL, TMEM120A, CD3D, STRADB, FAM47E, C1QA, MMS22L, TRABD, MYB, SIGLEC12, SPOCK2, CCL23, IFIT1, NCF1, PTRHD1, CORO1A, KIF23, SPARC, HSPA13, MNDA, ACTR6, APMAP, CRK, BUD23, MS4A1, TNFRSF14, KDM5A, SIRAL2, CNBD2, MRPL4, OST4, CBY1, STMN1, DDX19A, DEGS1, H1-10, CDCA4, DCPS, C2orf76, AKAP19, ERGIC2, CHIC2, ICAM3, COMMD5, FTSJ3, COX18, PEX39, RHEX, CNOT3, ARHGAP17, PFDN4, LRRFIP1, C20orf96, FEN1, NSRP1, FH, GALT, VAMP5, XRCC6, SEC13, ACBD5, SPDL1, YWHAZ, MCUR1, GYPB, YEATS4, EIF1AY, PRKD2, F11R, ZNF292, HMGCL, CISD3, ZFYVE1, ERP44, HBP1, TOR2A, SLC38A5, IDH3A, HCFC1R1, TGFBR1, GPR108, RAD23A, RAB35, ARHGEF1, NUSAP1, SNRNP25, PSMC1, NUP43, CTSW, SRPRB, CD38, SRSF7, RSAD1, C19orf38, SLC25A12, PCBP2, PSPC1, CYTH4, TMEM245, CFH, FBXO5, TCTA, LYST, AP1G1, ACSS2, CCND2, ETS2, CPPED1, RRM1, NUDT22, TMEM106C, SLC25A4, NPL, ADAM15, MGAT2, ATP13A3, HBG2, CCR10, FCHSD2, SF1, TCEANC2, BNIP1, D2HGDH, HIF1A, TPSB2, CD34, COX7A1, TMEM80, GLRX3, CDKN1B, EEF1AKMT1, SMN2, PIM2, ARMCX3, IRF7, TIMM13, TOE1, RPN2, RNF6, STK4, AMMECR1L, PTGDS, BBLN, GNG7, MED31, IFFO1, RPSA, ATP1A1, PDIA6, TRMT6, BRD4, RHBDD3, RAB31, LCK, HNRNPH3, CD3E, TAP1, KLHL6, SAT1, TPI1, ATAD3C, HLA-C, MTERF3, PGM3, UBE2C, PPP2R5C, GIMAP7, PEF1, HSPD1, PUS7, FNDC3B, COPS3, PTPN21, MEF2D, CD14, SCYL1, PIN1, DHX16, VIM, PWWP2A, RUSF1, RAB27B, RNF141, CDCA3, THEM4, TRAF3IP3, TNK2, ATL3, APLP2, TMCC2, ASGR1, EFHC1, MPST, SYS1, C1GALT1, MAP1LC3B, TP53INP1, PSMD13, HSPA9, PKM, NSL1, UBALD1, SNAPC3, TUBB6, IL10RB, SNRPE, CDK2AP2, LRRC25, TAPT1, RMND5B, PJA1, PDCD5, UNG, PTTG1, SIRT2, MED23, ATXN7L3B, PDIA4, MTCH1, SRP54, BUB1, PFDN1, RFESD, RTN3, ZSCAN2, AP2S1, MCM3, EIF2AK3, SPC25, CACYBP, BCL2L12, ZDHHC21, LIG1, MAP7D3, CHMP4A, RFK, PEX16, MCTP1, AMY2B, TTI2, GNPNAT1, CTDSPL, MRPL12, SELENOS, SRSF1, RP9, MITD1, UROD, JAK1, CD7, PHACTR1, LDLR, ZFAND5, IFITM1, PLAAT4, PPP4R2, UQCC2, EXOSC8, DNPH1, BUB1B, PSMD8, PPIF, UTS2, NCOA6, ENTPD6, TAF2, SNRPN, IL2RG, MTFP1, PPME1, ADISSP, VOPP1, HCK, IMMP1L, ATXN10, RAB28, ATP2A2, FKBP2, RAD51C, NGFR, SLX4IP, HEMGN, SLC61A1, GNPDA2, HERC2, MUL1, MS4A7, DR1, SNRPF, HMBS, VPS16, MBOAT2, ST6GAL1, MAP1S, KLF4, CHCHD10, HERC4, GPATCH4, VAMP7, RHOA, CLPX, GLUD1, FASTKD3, ATOX1, CDK16, FGFR1OP2, FAHD2A, GOLT1B, DNAJC30, TSPAN3, SGMS1, HSPA14, ZBP1, SEC24A, POP7, DRC8, PACSIN2, TRIP13, ZPR1, WARS1, METTL25B, SYTL1, ZWINT, NCOA7, RBX1, MTDH, KLF1, RNF149, TCF12, IDH2, FCER1A, GBP4, MDH1, MYL6B, PHF5A, C15orf40, NRDC, VPS72, DNAJB11, GGCT, ELP3, NUDT5, NELFE, CAPRIN1, WASHC3, GET3, F13A1, RIOK2, LRR1, CCNB2, IL1B, PRKDC, ADGRE2, BORCS5, UTP11, TBC1D10C, ATP6V0B, REXO2, PSAP, MRPS18C, LIN7C, RALGDS, ACD, MT2A, NSUN5, ID2, MILR1, DTYMK, TIMM44, PAOX, ATF4, DPP8, SMIM8, USP14, WDR11, TPCN1, GMNN, TPD52L2, POLR3K, IFT46, NT5DC1, CCDC125, FGFBP2, DECR1, SNX32, TNFRSF17, FCGR3A, LSM6, CCHCR1, EVL, CFP, TRPT1, FAM50A, BIK, SIVA1, HLA-DRB1, DNMT1, CDK4, ITGB1, RNF2, PPOX, DDHD2, ZFR, BBS7, SND1, RALBP1, RING1, CD2AP, HMCES, NUCLEOLIN, STAT3, IGFBP2, BOLA3, UPF3A, GPS1, ZNF33A, SRBD1, TUBB, GMPPB, FANCI, ARF4, CD79A, LYPLAL1, C12orf57, STAG2, SEC31B, PSMC3IP, C4orf46, HMGB1, SERP1, BTG3, NME1, USP22, CLU, HMGB3, PNOC, GTF2IRD2B, SEC11C, MCM4, SDF2L1, KLF13, ABHD2, DDX17, SCAND1, COPE, NAXE, TULP3, SKA2, ATAD1, TSLIG2, HNRNPD, PIAS1, PPP6C, CTSD, MYDGF, PAXX, NKRF, LXN, SLC25A39, HADHB, XBP1, ZNG1A, TRUB2, SEC14L1, ZBTB32, COPA, RHOC, BECN1, RIPK3, PCCB, HBD, SLC35B1, C11orf24, ARHGAP11A, ZNF326, CLCC1, P2RY13, MMP2, PFKP, NSF, COQ10B, MECR, NLN, EFNA1, TBPL1, PRSS21, MPP1, TIMM23, SRPK1, NCOR2, DEDD, PGM2, MIDEAS, SSR1, HOXB3, SF3A1, MTIF2, DCUN1D5, C6orf89, PYCR2, RNF114, BCCIP, COPZ1, PPIL3, NMT1, TRMT61B, FKBP4, MSL3, SRPRA, LSM4, CTNNBL1, SDC1, TMEM187, SLIRP, KLRB1, MIA3, RO60, TUBA1B, ASL, SURF1, SEC61B, PRCP, PDCD4, MED21, CD320, PMM1, YTHDC1, CEBPG, SSR3, LPAR6, IFNAR2, HSPBP1, TRABD2A, DLD, EBPL, TMF1, ASCC1, TFAM, LPCAT4, RPL26L1, TMEM41A, FCRL5, ZNF92, AP2A1, LAX1, CACNA2D4, AKT1S1, KMT2A, ZYX, NR1H2, UQCRHL, YPEL5, IFT25, TMEM258, ZNG1E, EBP, ATP6V1D, AKR1B1, HBQ1, ERLIN1, RFX1, GFPT1, AURKA, TACC1, AIG1, PIGF, KCTD5, RAF1, HAGH, CDKN3, CA1, FAM120A, CRIP1, GSK3B, UFM1, ISG20, OGFOD3, CCT2, TBL2, CTSE, SVIP, CHD9, KMT2C, LDHB, OMA1, ZNF814, B3GALNT1, DHCR24, CBX3, M6PR, GATA1, SELENOK, XIAP, PABPN1, NOC2L, MMS19, DNAJC3, ARL6IP6, SUB1, KLRG1, MRPL40, GPR146, HTATIP2, ACAT2, NIPBL, CWF19L2, SLC25A32, OXCT1, ERH, PTPN1, KDELR2, HDHD5, MRPL58, GALNT7, SAR1A, EVI2A, NUDCD3, DERL1, RPS6KB2, PHYH, BLVRA, PRDX2, LRRC59, ANXA5, NUDT21, SMU1, MLH1, P2RX5, KPNA6, GYPC, FCN1, PCBD2, MFF, RSAD2, ESCO1, SLC25A20, PARP2, TMX3, SLTM, AMDHD2, CDC40, HSD17B8, MIOS, NDUFB8, TACO1, H2AJ, FAM177A1, CHCHD2, LRMDA, AMPD2, DHRS4, PGF, PCED1A, PPIE, C9orf40, RRM2, ACAT1, UNC119, TSPOAP1, CSF3R, EDEM2, MKRN1, NHERF1, LYPLA1, SSR4, PRRC1, RAD51, TUBA4A, CWC15, AIF1L, MRPL42, NEURL1B, CCDC47, DDX24, RIOK1, UCHL5, SHMT2, SLC25A41, TFRC, RBM22, ANAPC5, ALAS2, ARAF, PCTP, C17orf75, GYS1, PTPN2, GLRX, HACD3, S100A6, CCNB1, DOK3, ANAPC15, DUSP14, RGS2, MPDU1, SLC25A6, KDM4C, SH3BGRL, RNF113A, PAICS, MAP2K1, TPGS2, FCGRT, CENPH, GLRX5, H4C8, ZNF593, SLC4A1, SLC35A1, PARL, NAGA, CD2, SIT1, DAPK1, XRCC5, ERO1A, TTC19, ADH5, CTR9, IFI27, GPBP1, MRPL39, SLC31A2, HSP90B1, YIPF6, SKIC8, PTS, MAEA, PRADC1, CGGBP1, PDE6D, DENND10, POMC, PTPN7, METTL4, CFAP20, ERP29, BEX5, PIN4, DPP7, MAVS, CSNK1G1, FLNB, TMSB4X, MPC2, CDK5RAP3, NDUFA6, CERS5, TDP1, ARL1, FDPS, TPD52, SMC3, DNAJB9, IFNAR1, CTSO, RMI1, FKBP11, CCDC88A, TUBB4B, PPP1R16A, EIF2AK2, ZDHHC13, BCL11A, THEMIS2, ACSL1, SUPV3L1, TNFAIP8, MYL4, METTL13, COTL1, MRTFA, DCTN4, CHPF, NUCB2, DEFB1, SNCA, UBE2J1, APOC1, TMED2, ANKRD12, HINT2, CD27, CCNK, CCDC167, CCDC117, CCDC43, UBE2G1, ANXA2, CDK2, SNRNP48, NCF2, UBA6, DERL3, STT3A, GINS2, EMC10, AVP, CUX1, GEMIN8, MTHFD2, HPGDS, GYPA, U2SURP, CALU, SMIM20, USP16, SARAF, ZBTB1, EXOSC10, E2F4, MCM6, TMEM243, METTL15, MCM7, CENPW, BLVRB, SLC37A1, TIMM10, HMGN2, SNRPA1, FAM13B, IGBP1, FAABTP, MBIP, TMX1, ALG5, ZNF33B, CHID1, VAMP3, IGFBP7, IRF5, VPS29, ARHGAP30, FDX1, FOXO4, TOPORS, CCDC59, C1orf21, ANXA4, BUB3, RALB, ZFAND6, TRA2B, CTSS, TMEM167A, KATNA1, UCK2, PDHX, HSPB1, SPCS3, GUSB, SLC30A9, FCER1G, PTGER2, CTNNB1, STX11, CKS1B, TTC33, RUVBL2, UQCRB, HERPUD1, PSME3IP1, RPL36AL, SAMHD1, FRG1, NAA50, CHAC2, MRPS17, HM13, HIBCH, TNPO1, XPO1, C3AR1, ECSIT, CWF19L1, IRF4, POLR1F, RAB40B, ITGB3BP, ERV3-1, KLRD1, PSMG3, MYL5, ZNF74, SCML2, CYB561D2, MZT2A, CA11, BOLA1, SPCS2, AQP3, PSMB5, CEP43, SPTSSA, EIF1AX, TMEM256, FECH, NDUFB10, TUBA1C, PSMD1, FAM117A, SPOP, CDC45, MAGOHB, UBE2T, RER1, PLAAT2, ICE2, PPP2R3C, C14orf119, UQCRQ, CPVL, ACTB, RNASE3, TRAM1, CNP, ZDHHC8, LTBP3, POLR2J, DPYSL2, NUDC, RNASEH2A, HSPE1, VKORC1, CRIP2, HDDC3, FCGR3B, HBM, SEL1L, MRPS12, PTPRN2, NPC2, COX8A, ADI1, GTF2F2, UQCC5, DDX59, UMPS, UBL7, NUDT15, CSTF2, RPA3, VIRMA, FABP5, CST3, TNNI2, CHCHD3, CHMP1A, MRPL23, NINJ1, RHCE, SYNGR1, CPNE5, MCM5, RAB6A, GGT5, SLC25A37, CARHSP1, PACS1, RDH14, CCDC51, HEBP1, PSMD9, NEK8, HAX1, GNS, APOBEC3C, HSPA5, LMNB1, NASP, CALM1, LSM14B, SAT2, GMDS, EIF4G1, FAM3A, RPP38, PLIN2, MMP28, LARP1B, VPS35, ACP6, ATG16L2, DYNC2I2, C10orf88, CTBP2, GZMH, ABCD3, LIN52, LSM8, MUS81, LSM3, CCL4L2, MND1, CEP250, SERPINA1, TIMM50, TNFRSF10C, CENPM, NUP107, LGALS3, S100B, HECTD4, CD180, ELP1, MTFMT, CANX, CNRIP1, TPX2, CYTL1, CAMP, PPA2, KPNA2, H2AZ2, ARCN1, C12orf75, MIS18A, PTRH1, CCDC50, SHCBP1, TMPO, OXNAD1, ACP5, RHEB, ZNF84, SHLD3, POU2F2, B4GALT1, CD48, CCL4, WIPI2, SEC61A1, KRAS, MED24, ZNF248, SMUG1, SMIM1, BAG1, CCDC124, ZC3HC1, ARFGAP3, TOR1AIP2, AGPAT5, TSLIG1, NDFIP2, SOAT1, PSMA5, EIF4E, MRPL2, TMA16, MRPS18B, LRPPRC, SELENOM, HSPH1, SLC43A1, DHX9, AKIP1, SNRPG, PSPH, MPO, METAP2, DCP2, PSMB9, SLC2A1, ST3GAL5, CCR2, KLF3, VRK1, PCNA, SNRPC, MYCBP2, ANP32E, RPS6KA1, EMD, CMTM2, AHSP, TBC1D13, TK1, REEP5, DUT, CDC20, GALK1, CDK1, P4HTM, STK16, NDUFV3, ING3, CD79B, HNRNPA2B1, GNPAT, VEZT, VPS13C, PSMC3, TYMS, RFC4, DDX39A, IFI27L1, CTSH, ATP6V1C1, GSTZ1, PCNX1, VAPB, ZNF706, RERE, ZNF32, KLHDC1, PCGF5, HNRNPF, PANK4, S100A10, RCBTB2, RPIA, GPX4, HAAO, C1QB, PPM1G, HDHD2, ZNF138, LY96, MRPL14, ATAT1, CD300A, MAN1A1, NUP42, RASGRP2, IQSEC1, ZNF654, ATP5MC3, TMBIM6, UAP1, ZMYM5, C18orf21, CYP20A1, ADAM10, C11orf21, FN3K, COIL, CIRSR, CTBP1, DMXL2, SSRP1, CCDC86, MLXIP, KDELR1, HNRNPA3, NME4, GMFB, TARBP2, RAB2A, SRSF10, SNRPA, SAR1B, PTMS, BORCS8, MANF, ALAD, KIAA0040, SNRPB, LIPT1, BIRC5, COQ9, CALR, FAM228B, TJAP1, DNAJC9, APPBP2, PECAM1, TIPRL, EXOSC9, ECI2, ACOT7, FAHD2B, RASA2, TMEM18, HDLBP, APOBEC3G, COX19, ELMO2, TMEM167B, RABL2B, KYAT3, PRR13, CBX5, LMO4, BNIP3L, APPL1, SCO1, SLC35C1, RFT1, SEC61G, UBAP1, SNAPC2, MBP, PLP2, TP53I3, TMEM109, C21orf58, ACP1, MT-ATP8, RHAG, CCNC, TXNRD2, KIAA1143, RFC5, PAAF1, IGLL1, FAM178B, GUCY1B1, PDZD11, UBA7, NSMCE4A, RNF126, DDX41, COCH, NOP2, GBP1, MIDN, STX16, SRRT, RPS6KC1, SURF4, METTL21A, CCDC69, HOPX, NUP35, TLN1, NEMF, PPP3CC, FOXK2, CYCS, RNGTT, AIMP1, NBN, DHFR, CCDC34, PTPRC, BRIX1, ARMC8, PPIB, JAML, GLIPR1, TMED10, PRSS57, LGALS1, ABHD14B, COX17, ZNG1B, DNM2, FTSJ1, LGALS2, PAFAH1B3, IGLL5, CALM2

Column: 13045_2020_941_MOESM14_ESM.xlsx-P38-gene
Caption: BMMCs. We used Microwell-seq on three healthy donors and established the analysis pipeline (Fig. S**1**)  Additional file 14: Table S1. Marker genes of individual t-SNE map
Genes (1433): KIAA1143, COPS3, SLC3A2, HIF1A, HDHD2, ACOT7, FTSJ1, RUSF1, KIAA0040, CPNE5, GEMIN8, PTRH1, MIDN, KRAS, TAP1, CTNNB1, IFITM1, ATP6V0B, DCTN4, MCUR1, NRDC, GNS, MLXIP, BLVRB, BCL2L12, APOBEC3G, ZNF708, TRA2B, CTDSPL, CDKN1B, VIRMA, CSNK1G1, DEGS1, TPSB2, MRPS18B, RAB28, HBG2, SLC35C1, PSME3IP1, COPZ1, CAMP, SIGLEC12, S100A6, PSMC1, HNRNPA2B1, AIF1L, NSF, HMGA1, YBX1, CRIP2, KDM5A, HSPB1, DRC8, SRBD1, PPIF, HUWE1, ARHGAP30, EMC10, SEC13, TMX3, C1GALT1, ATG16L2, STX11, TRAM1, ARAF, TMED2, NUDT22, ING3, MYB, NAGA, GOLGA5, RPA3, GALT, CCNK, TRABD, LRPPRC, YPEL5, RPL36AL, LYZ, CCL5, NCF1, TMEM256, H2AZ2, DNPH1, ASCC1, UBXN2B, B3GALNT1, MTDH, SIT1, EXOSC9, CNRIP1, ZC3HC1, TACO1, RSAD1, FAM178B, ACYP1, TUBB6, RAD51C, DHCR24, TMPO, CLMB, ITM2C, DPYSL2, RNF114, NIPBL, DEK, EIF4G1, UQCC2, CBX3, METTL13, SPOP, TCF19, ZNF814, UQCRQ, CDCA3, TK1, MMS22L, FDPS, MBP, DPP7, ZNF33B, BTG1, C10orf88, DERL1, DDX39A, BOLA3, GINS2, WDR45B, CCDC88A, NKG7, LPCAT4, CD79B, TCF12, CCNB2, TRPT1, EBPL, GNPAT, LDLR, CCL4, B4GALT3, IRF8, CPPED1, HADHB, CHAC2, CTSE, STAT3, SLC25A37, RPS6KC1, UTS2, GYPE, NDUFV3, PRSS21, SPTSSA, PIN1, CCNC, OAT, HMCES, NUDT5, OSBPL8, CRK, CST7, TTC33, HIKESHI, SNRPC, NEURL1B, TEFM, SURF4, DNAJC9, ACBD5, RAN, DTYMK, C15orf40, ICE2, ZNF292, BIK, RAB35, CAPRIN1, SNCA, HERPUD1, PACSIN2, FAM47E, HBP1, SCAND1, ABHD2, F13A1, SMN2, HACD3, HDHD5, PGF, HAX1, ALG5, PPP2R1B, GRB2, MRPS12, COX19, SEL1L, SNAPC3, ADH5, DHX16, SEC14L1, SHMT2, FBXO5, HCFC1R1, KLHDC1, MRPL13, NOC2L, BCCIP, ABHD14B, PRCP, RDH14, FCHSD2, MYL4, GTF2IRD2B, TMEM109, RFC5, TPGS2, PARL, PTGER2, REXO2, SPDL1, D2HGDH, RER1, FKBP2, GYPA, BRD4, HERC4, DDHD2, UQCC5, LMAN2, ZNF706, SNRPN, LSM14B, PDIA3, SF1, SNRPB, NDUFB8, UBALD1, ELANE, ITGB1, ATP2A2, PTMS, LRR1, NDUFB10, ZFAND5, LMNB1, CKS2, BECN1, TSLIG1, AIG1, M6PR, KYAT3, CGGBP1, UBE2C, KDM4C, AHSP, HBS1L, KLHL6, NUDCD3, SMC3, NLE1, MYL6B, VEZT, AK2, C12orf75, TBPL1, ZMYM5, TOPORS, PAFAH1B3, RHEX, LGALS3, HMGCL, S100A12, MGAT2, DR1, CENPU, GLUD1, ABCD3, C14orf119, PDHX, MRPL40, ANXA5, SLC25A5, ACAT2, PHYH, ZWINT, SPOCK2, NUP42, NDUFA6, RPN2, METTL4, POP7, AGPAT5, GGH, MPST, ATAD3C, IGLL5, TMEM18, PEX39, PCM1, BBS7, ZSCAN2, PREB, MAP7D3, SMIM1, DNAJB9, BNIP3L, DMXL2, HNRNPF, DHX9, GMDS, GSK3B, RSAD2, SRRT, VAMP7, SF3A3, CHMP4A, RFX1, SARAF, TMSB4X, APPBP2, SEC31B, TUBA4A, RBM22, TMEM120A, P4HB, CD36, SUPV3L1, BORCS8, SSR1, TTC19, HMOX2, ERLIN1, JCHAIN, MT-ATP8, SLIRP, ECI2, CSF3R, RNASEH2A, NME1, ACSS2, CDK2AP2, TP53INP1, HSPH1, RAF1, TIMM10, RABL2B, PLAAT2, ARHGAP45, HNRNPA3, PPA2, BEX5, POMC, ADAM10, COQ9, VCP, NSRP1, C1orf21, P2RY13, SNRPE, THEM4, PPP1R16A, PTPN1, PAOX, C2orf76, TIMM13, BOLA1, COPA, TNFRSF17, OST4, YIPF4, MAEA, H2AZ1, CFH, TMCC2, PSPH, CDK2, HAAO, CHPF, TCTA, RIT1, TMEM243, CST3, CYB561D2, KIF23, CDK5RAP3, MIS18A, GYPC, FGFR1OP2, CDC45, MBOAT2, MNDA, CTSW, CCR10, SLC2A1, DCP2, HNRNPH3, MRPS18C, ZNF326, DNAJC30, PPP2R5C, ZFYVE1, USP22, VPS29, AP1G1, CCR2, C1QB, SAR1B, ATOSA, TUBA1B, PIAS1, GALK1, DERL3, LMAN1, MBIP, RIOK2, CNOT3, SLC25A32, SNRPA, DLD, COX7A1, MED23, RNGTT, SYTL1, LPAR6, CD300A, SLC35A1, TECR, SURF1, UBE2G1, TMEM245, UQCRB, STK16, CENPN, MPDU1, CBX5, HSPA9, IL1B, MAP1LC3B, CLPX, ELP1, CLEC11A, IDH2, RPS21, IFFO1, GNLY, PTPN2, TIMM23, S100A9, GALNT7, ATXN10, TGIF2, RASA2, ST3GAL5, LILRB2, HDLBP, VPS72, CDKN3, UNC119B, IGFBP2, SELENOS, NUP43, LYPLA1, BUB1B, SEC61A1, DHFR, CFD, ANO10, KPNA6, PSMD8, IRF7, RAB27B, IRF4, EIF2AK2, BUB1, LRMDA, NUDC, NDUFB11, PACS1, MAVS, FECH, CD180, SGMS1, GLRX3, CLCC1, FGFBP2, CALU, ACD, SNAPC2, DDX24, THEMIS2, ASB8, TENT5C, PSPC1, MED8, EIF1AX, TMEM187, P4HTM, KPNA2, CARHSP1, C9orf40, FBXO28, FAM228B, TNFRSF14, TOR2A, ASF1B, ARMCX3, SHLD3, TYMS, METTL15, UQCRHL, NEK8, NUCKS1, LSM4, NCOR2, GNG7, RALBP1, ZBP1, MECR, HMGB3, GPX4, SMIM3, ARHGAP17, CD2, MAD2L1, TIPRL, NAA50, ERGIC2, NT5DC1, VRK1, FAM3A, CISD3, PRSS57, RNASE2, TAF2, LASP1, UQCRH, MRPL42, RUVBL2, RASGRP2, BUD23, CDCA4, ARL1, VAPB, C20orf96, STX16, C18orf21, BIRC5, RPL26L1, HLA-C, MTIF2, HSD17B8, ANXA4, CALM1, FN3K, PPP4R2, EFNA1, SAMHD1, VAMP5, GTF2F2, MZT2A, MTERF3, WDFY4, LMO4, USP14, LARP1B, LIG1, MMS19, RP9, WIPI2, ERO1A, FAHD2B, ERV3-1, RNF141, TIMM50, MED21, TMF1, LMBR1L, PECAM1, IFITM2, PPOX, IMMP1L, DNMT1, SDF2L1, SIRAL2, DNAJB11, KDELR2, GMNN, TMA16, PRADC1, TMEM167B, FAABTP, SRPK1, HMGB2, HPGDS, FAM13B, CTBP1, TOE1, MIDEAS, CD3E, PEF1, HSPA5, ARHGAP11A, C1QA, CTNNBL1, HMBS, MS4A1, PDIA4, MFF, LIPT1, GUSB, FOXK2, SLC35B1, GPR146, SAT2, TOR1AIP2, MLH1, NUCLEOLIN, ANP32E, PPP2CA, ZNF92, RRM1, CD320, CFP, RHOT1, MRPS10, CTSD, UBL7, PSMD13, ZNF33A, MZT2B, RHOA, CD7, STAG2, METAP2, TSPAN3, UTP23, CEP85, SRSF1, H4C8, MS4A7, GATC, CKAP2, TPCN1, RCHY1, DEFB1, CDK4, PSMC3, CD2AP, SAT1, CTSO, TPX2, TUBA1C, MIA3, MRPL14, WARS1, PDE6D, AURKA, ASL, CTSL, BORCS5, PIGF, CWF19L2, ZPR1, BNIP1, UBA6, KLF1, SPARC, NSL1, DUT, HIBCH, SELENOK, SRSF10, HBQ1, JTB, PSMB5, COTL1, RAB6A, MAN1A1, TAPT1, NHERF1, ZNF248, TNNI2, SCO1, MMP2, ZNF74, GOLT1B, EFHC1, PLAAT4, DDX59, FKBP11, CHCHD3, ZYX, PDS5A, PHF5A, MRPL23, GPATCH4, GZMB, HDDC3, KDELR1, RPS6KA1, CCDC124, MRPL12, FCGR3A, DPP8, ZNG1B, DDX41, RALGDS, CHIC2, GZMH, HSF1, CDC40, EEF1D, AP2A1, ZNF654, SKA2, MYCBP2, ICAM3, PPP3CC, SHCBP1, MCM4, RFC4, ZBTB1, PMM1, C12orf57, RCBTB2, DDX17, CCND3, TBC1D13, NOP2, CPVL, LCP2, NCF2, GFPT1, UBA7, PTTG1, SCML2, ZDHHC8, LYPLAL1, YAE1, PAAF1, MILR1, BRIX1, C4orf46, PCGF5, IFI27L1, U2SURP, RAB2A, BUB3, PARVB, ENTPD6, PPIA, SLAMF7, CIRSR, PFDN4, MYCN, CDC20, KLRB1, NLN, DCUN1D5, HBD, VOPP1, GMFB, EMD, COX5A, CD79A, CCL23, LXN, PIM2, COCH, MIOS, RNF113A, MKRN1, GZMA, GYS1, ACTR6, PABPN1, FKBP4, HSPD1, GRN, CCNB1, TNK2, HECTD4, LGALS2, TPD52, NUSAP1, REEP5, NUDT15, RNF6, AKIP1, UMPS, BBLN, TRMT6, MND1, ELAC2, XRCC5, NAXE, IQGAP2, TSPOAP1, DCPS, POU2F2, PSMD1, FCER1A, UCK2, PSMG3, PCBP2, PLIN2, PSMB9, DOK3, KLF4, TXNRD2, HINT2, PTPN7, CUX1, TNFAIP8, HMGB1, IL2RG, HERC2, SYNGR1, PSMA5, FCER1G, C17orf75, CHCHD2, TFAM, MSL3, SSRP1, SNRNP48, UAP1, CCDC51, B2M, DEDD, CALM2, ALAS2, PPM1G, IL32, SMIM20, RHOC, RALB, GGT5, SIRT2, RHAG, LY96, COPE, TTI2, PTPRN2, MAGOHB, TUBB4B, CRELD2, NUP107, GBP1, MZB1, TMEM41A, PAF1, APMAP, XPO1, TSSC4, ARL6IP6, VPS35, SOAT1, CTBP2, TRUB2, SNRPG, TMEM167A, FAHD2A, MPO, PSMD9, CCDC59, FCRL5, NUCB2, RFK, HCK, MT2A, SND1, SAR1A, SERPINA1, PCNA, JAML, TACC1, IFIT3, ARMC8, POLR2J, UBE2T, GBF1, NOL4L, AURKB, ATP1A1, KGD4, ZNF593, S100A8, SNX32, GET3, THOC1, ANP32B, ARHGEF1, NEMF, ASGR1, KCTD5, LRRC59, AQP3, TUBB, CCDC86, ZNF605, KLRG1, HSPA14, RAD23A, GLRX5, TMBIM6, CFAP20, VPS16, ZC3H8, RUBCN, IFNAR1, CYTH4, MPHOSPH6, EED, PTGDS, RNASE3, SRPRA, IFT25, METTL25B, ZNF138, ADGRE2, HEMGN, EVI2A, AMY2B, MUS81, C11orf21, ADISSP, RIOK1, TMX1, NINJ1, CNP, HSPE1, SLC61A1, CTSH, ID2, HBA1, SLC25A39, PYCR2, CD38, ACP1, PAICS, PRDX4, HEBP1, METTL21A, ARCN1, B4GALT1, LRRFIP1, SH3BGRL, HOPX, YARS1, LIN52, CHEK2, SVIP, RFESD, EIF1AY, E2F4, PAXX, IFI27, FEN1, EIF2AK3, FAM50A, AP2S1, OXNAD1, SUB1, CD3D, PSMC3IP, MED24, RABAC1, N4BP1, PPP2R3C, ANKRD12, COX8A, CLU, CYP20A1, IFIT5, RAD51, S100A10, SLC30A9, AHI1, NCOA7, UFM1, MED31, ATP6V1D, IL10RB, IFT46, NDUFB1, FAM177A1, TBC1D10C, LTBP3, GYPB, MTCH1, SPCS3, SGK1, CEP43, NPL, MCTP1, SLC25A20, PRKD2, LSM8, CCDC50, C19orf38, TULP3, H2AJ, TRIP13, CHD9, IGLL1, MMP28, AMDHD2, DNM2, CKS1B, CMTM2, CORO1A, C11orf24, XRCC6, VPS13C, CCT2, RERE, OS9, EEF1AKMT1, NUDT21, DUSP14, CWF19L1, COX17, CCDC34, SSR3, FOXO4, IDH3A, PDIA6, MRPL39, CTR9, GIMAP7, TDP1, ST6GAL1, P2RX5, HIRIP3, BCL11A, HSPA13, PRTN3, TARBP2, MPP1, ISOC2, GMPPB, STT3A, ETS2, MCM3, PTRHD1, CHTOP, SPATA1, EXOSC8, PDCD5, LSM6, OGFOD3, IFIT1, TPD52L2, SF3A1, RNF2, DDX19A, PPIB, CDK1, SNRPF, NPW, PTPRC, PWWP2A, RAB31, MCM5, STMN1, LYST, CTSG, ZNF84, MCM7, GNPNAT1, ATAD1, ATL3, DNAJC3, PCCB, KLF13, IRF5, TNFRSF10C, AVP, TPRA1, AKR1B1, WASHC3, CCND2, HLA-DRA, CCDC69, ATP6V1A, LSM3, APOBEC3C, FAM120A, ATP6V1C1, NSMCE4A, YIPF6, GNPDA2, ADI1, RO60, STX7, CSTA, GALNT2, OAS1, FH, S100B, GLIPR1, TMEM106C, YWHAZ, RPSA, TJAP1, SEC11C, FNDC3B, RHBDD3, DYNC2I2, HOXB3, TP53I3, IGFBP7, RFT1, AKAP19, CTSS, CCDC125, HMGN2, HBA2, RTN3, MRTFA, ESCO1, ARF4, DENND10, SLC43A1, RIPK3, CA1, ADAM15, SRGN, ISG20, HTATIP2, MEIS1, COQ10B, ANXA2, RRM2, UROD, POLR3K, NUP35, CENPW, PPME1, RCSD1, SKIC8, MCM6, ELMO2, ZFAND6, RBX1, MAP2K1, MEF2D, NR1H2, RNF149, GGCT, BTG3, PLP2, RMND5B, GBP4, IGL, ERP29, ZBTB32, CRIP1, CDK16, GPS1, APLP2, AIMP1, SLX4IP, PSAP, DHRS4, ACSL1, TGIF1, IFNAR2, XBP1, TFRC, COX18, RPS6KB2, ERH, ATXN7L3B, FCN1, FAM117A, ZNG1A, MRPS17, LGALS1, HAT1, SLC31A2, VMA21, HSP90B1, ECSIT, FASTKD3, GLRX, AMPD2, ANAPC15, DAPK1, PDZD11, LCK, PCNX1, CCDC43, AZU1, TRMT61B, CD14, HMGN1, NDFIP2, TIA1, COMMD5, VAMP3, MTFMT, RHEB, TNPO1, MRPL2, SRPRB, PTS, TMEM214, CENPM, HSPBP1, CEBPG, TIMM44, ATP5MC3, UBE2J1, UTP11, AMMECR1L, TSLIG2, LIN7C, NSUN5, SPCS2, RMI1, STRADB, CYCS, CALR, PPIE, ELP3, BLVRA, CD48, HLA-DRB1, ERP44, SEC61B, SYS1, PCLAF, NASP, ARFGAP3, PCED1A, PNOC, H1-10, RING1, SEC24A, NOC4L, GPR108, PKM, FCGRT, PFKP, PRDX2, PIN4, HNRNPD, KLF3, MTHFD2, IGBP1, XIAP, YEATS4, CAT, HLA-DOB, MPC2, HAGH, CD27, RGS2, SERP1, EBP, PPP6C, SMIM8, CHID1, SRSF7, STX3, GSTZ1, TMED10, PHACTR1, EVL, ANAPC5, SEC61G, IQSEC1, FDX1, PUS7, SLC25A6, PJA1, HM13, PGM2, MUL1, CENPH, C6orf89, HBB, FTSJ3, FANCI, RNF126, CNBD2, CHMP1A, OMA1, RAB40B, KMT2A, LAX1, FABP5, EXOSC10, TMEM14B, MYL5, NKRF, ATAT1, CYTL1, SLC37A1, FTH1, PDCD4, NBN, CD34, ACAT1, RPP38, APOC1, SMUG1, MDH1, BAG1, CERS5, SUPT20H, TGFBR1, CACYBP, EDEM2, CBY1, ACP5, PCBD2, CACNA2D4, COIL, KLRD1, TLN1, TMEM80, LDHB, PGM3, FCGR3B, JAK1, EIF4E, ZDHHC21, MRPL58, UPF3A, SSR4, PFDN1, SLC25A4, SLC4A1, MRPL4, ACP6, ZNG1E, KATNA1, MAP1S, ZFR, C21orf58, ARID1B, DEFA3, UBAP1, ITGB3BP, CANX, NFYB, APPL1, SIVA1, NUP37, CCDC47, SMU1, CCHCR1, TCEANC2, CHCHD10, NCOA6, UCHL5, SLC38A5, ATOX1, PSME2, AKT1S1, CDCA7L, MITD1, GUCY1B1, PANK4, USP16, NMT1, TBL2, FRG1, MTFP1, WDR11, CSTF2, SRP54, TPI1, CCL4L2, HBM, CCDC167, PPIL3, MYDGF, BTG2, GPBP1, TRAF3IP3, MANF, PRKDC, TPM1, ZDHHC13, ATF4, VIM, UNC119, GATA1, SELENOM, PCTP, SPC25, CEP250, KMT2C, YTHDC1, UNG, RHCE, NME4, CWC15, RANBP1, ZNF32, TMEM258, FAH, TRABD2A, OXCT1, SDC1, NPC2, PARP2, PRRC1, ACTB, DECR1, SLTM, STK4, PRR13, CCDC117, SNRNP25, CA2, C3AR1, POLR1F, RPIA, CYBB, ATP13A3, VKORC1, LRRC25, F11R, SCYL1, NELFE, ALAD, PEX16, SLC25A12

Column: 13045_2020_941_MOESM14_ESM.xlsx-P39-gene
Caption: BMMCs. We used Microwell-seq on three healthy donors and established the analysis pipeline (Fig. S**1**)  Additional file 14: Table S1. Marker genes of individual t-SNE map
Genes (442): SNX3, ANXA1, TXN, SLC4A1, CD24, RPL36A, RPS13, BSG, PSMB2, EIF3M, SDCBP, MNDA, ACTB, NDUFB11, RPS20, RACK1, MPO, CALM2, SF3B6, UXT, NHP2, RPS23, PSMA4, TRMT112, DDX5, RPLP0, CA1, DYNLL1, RNASEH2C, ATP5PB, HINT1, HLA-DRA, RPL36AL, EMB, SRGN, FAU, SOD1, VIM, ANP32A, RPL26, HSPA5, SPCS3, SNRPB2, RPL5, SNRPD2, ATP5MK, PSMB7, UBE2J1, HNRNPK, NAP1L1, CD82, GPX1, EEF1B2, TALDO1, TYROBP, DENND10, UBB, CNIH4, RPS8, RPLP2, APEX1, SLC25A39, HEMGN, STXBP2, SLC25A3, TMEM258, FCN1, HNRNPA1, GRN, FCER1G, CTSA, SUMO2, SLIRP, SEC61G, ATP5MG, ATP5F1B, RPL8, RPL18A, HSPB1, SSR3, RPL35, MRPL33, CALR, GRK2, RPS27A, HLA-DPB1, FOS, HSPE1, BTF3, MGST1, DAD1, KDELR2, GUK1, S100P, SRSF5, MRPS21, ATP5PO, SAP18, TMSB10, GYPA, RPL3, RPS2, RPL11, LTA4H, SDF2L1, MZB1, RAN, COX7B, RPL7, CAT, RPL23, TPI1, MT-ND2, RPL21, SYNGR1, RPL31, RPL29, BCL2A1, B2M, NDUFS5, SNRPC, IFITM2, S100A11, EGFL7, TCN1, RPS10, PYGL, DBI, SNRPE, TRH, NPC2, RPS14, WSB1, TMSB4X, HNRNPC, JCHAIN, OST4, ELANE, COX7C, CNBP, NAA38, HBM, CD99, RPS29, RPS28, CST7, H2AZ1, EEF1A1, RPL27A, RPL9, RPL13, SEC62, RPL32, ATRAID, CYSTM1, PEBP1, RPL37A, MS4A3, COXFA4, EMC6, BNIP3L, CALM1, PLAC8, RPL38, FTH1, RPLP1, RPS15, SLC25A5, NME1, ACTG1, RPS4X, RPS5, ATP5F1C, RPL28, GCA, RPL18, ARF4, SNRPD1, RPL19, SLC25A6, AHSP, NDUFB9, SRP14, ATP5MC3, BLVRB, S100A6, S100A8, SRSF7, RPS16, UQCRQ, RNASE3, SUPT4H1, LAPTM5, RPS25, RPL14, HMGB2, RPL24, BLOC1S1, EEF1D, COX7A2L, GPR160, VAMP8, CEACAM8, RPL7A, SAT1, LSM5, SRP9, GSTP1, PRSS21, NKG7, STMN1, PRTN3, SEC11C, SMARCB1, PLPP5, RPS19, PRDX3, LYZ, MT-CYB, PADI4, CAP1, LCN2, SELENOK, RPL41, RPL35A, HERPUD1, LSM3, ZNF706, CLEC11A, RPS15A, HLA-C, RPS7, PSMB1, TXNDC17, RNASE2, TNFRSF17, TIMM8B, TPP1, RPL34, PSME1, STOM, PDIA6, RETN, GPI, HSP90B1, GSTK1, EDF1, DERL3, DDT, SUB1, HMGB1, ARG1, MT-ND5, LSM7, FKBP11, ADRM1, CTSC, RPS24, EEF2, PGLYRP1, RPL13A, RPL37, RPS17, POMP, NPM1, SKP1, NDUFAB1, SSR4, NDUFS8, HIGD2A, FCGR3B, CDA, COX5A, DERL1, RBM3, HP, MYDGF, SSBP1, RPSA, MRPL14, RPS3A, COX6C, LCP1, CSTA, FXYD5, LST1, PRSS57, HMBS, ITM2C, CA2, PRDX4, CLIC1, NCF4, DEFA4, LTF, RPS11, RABAC1, RPL10, GYPC, MSRB1, SF3B5, PRDX2, NDUFA12, CTSS, GTF3A, ATP5ME, PRDX5, TOMM7, TFF3, HLA-DRB1, PABPC1, PTGES3, CTSG, ARPC5, APMAP, EVI2B, SPCS2, NDUFB4, PA2G4, TUBA1B, SERP1, PDIA3, EIF3K, NDUFA3, NUCB2, UBA52, RPL12, ATP8B4, HBD, ATP5PF, HBA1, FKBP2, RPL15, HBB, RPL27, H3-3B, RBX1, AZU1, RPS3, SRSF3, UBC, YBX1, NDUFB6, NACA, IFITM3, RGL4, EIF3H, SERPINB1, PTMA, PSMB6, CSTB, TMEM14B, CEACAM6, RPL22, RPL36, RPS6, PPIA, CFD, MT-ND4, ANXA3, RAB31, TXNDC15, MIF, ATP5MC2, HCST, MT-ATP6, S100A4, UQCRH, ATP6V1G1, MGST3, PFDN5, ALAS2, OSTC, MYL12A, EIF3E, ORM1, NDUFB8, SERPINA1, RPL23A, GYG1, HLA-B, RPL10A, RPL39, COMMD6, HSP90AB1, ANP32B, SEC61B, HLA-DRB5, P4HB, DUT, VKORC1, MICOS10, UROD, APRT, BPI, HBA2, MRPL57, RPS18, CHCHD2, S100A12, CAMP, GPX4, PRDX1, RPL30, ALG5, PCLAF, GYPB, RPS26, PARK7, TENT5A, HLA-E, ATP5MC1, CD74, RTN3, APP, SLC25A37, RPS12, SNRPF, TUBB, ALOX5AP, SELENOS, SLPI, PPIB, TPT1, TNFSF13B, PSAP, RPS9, FBXO7, ATP5F1A, HLA-DPA1, LDHB, ISG20, XBP1, RPL4, RPL6, BRI3, MYL6, SH3BGRL3, S100A9, RPS27, CD63, RPS21

Column: 13045_2020_941_MOESM14_ESM.xlsx-P40-Unnamed_0
Caption: BMMCs. We used Microwell-seq on three healthy donors and established the analysis pipeline (Fig. S**1**)  Additional file 14: Table S1. Marker genes of individual t-SNE map
Genes (401): RPS16, NDUFA12, SRGN, TKTL1, RPL36AL, EVI2B, NAA38, PADI4, BTF3, FKBP11, LGALS1, P4HB, FCGR3B, CEACAM8, MPC2, HAX1, CTSA, ANAPC16, SNRPD1, MT-ND1, LTF, IGLL5, RPL35A, PABPC1, RNASET2, SLC25A53, YWHAB, TPI1, MYB, NDUFS5, SERPINB1, RPL39, PDIA6, SUB1, ATP5PD, RPS4X, CYBB, RPL11, OSTC, PPIB, HBA1, EIF2S2, NDUFB6, HBA2, MMP9, FCN1, SF3B6, RPL37A, GLRX2, UBB, DAD1, PRDX4, NAP1L1, ICAM4, CLEC12A, H3-3B, RPS27L, NOP10, ALG5, RPL5, PSME2, SRP14, HBG2, COX8A, LSM3, COX17, MT-ATP8, PSMB3, TENT5C, DAZAP2, TRMT112, RPL28, ST13, IGLL1, PTTG1, MRPL24, ARL6IP1, APLP2, BOLA3, IFITM2, RPL34, EGR1, PEBP1, CBX3, S100A11, OAZ1, LCP1, EIF5, ANXA3, PRDX2, PTGES3, RPS27A, ANXA1, DDX17, MMP8, MCL1, RPL32, LCN2, ATP5MG, EMB, MYDGF, MYL12A, ISG20, RPS11, AZU1, FABP5, LMAN2, SNRPF, GLRX, LMO2, CFL1, RPL22, RNASE2, MS4A3, SPCS1, RAB27A, RPS25, RPS23, RPS12, RPL41, UQCRB, HP, RPL24, PSMB6, SRI, RPL31, HMGN2, PFN1, HMGN3, NUTF2, TMEM14B, RGCC, CACYBP, SRSF3, PTMA, SNRPE, ALAS2, RBIS, SUMO2, RPS3, HMBS, JCHAIN, KRTCAP2, RPL10A, UROD, BEX3, AHSP, CAP1, NOP9, SPCS2, CALR, EIF1AY, PDIA4, RPSA, GYPA, MSN, ATP5MK, TMEM14C, NDUFB11, HCST, TAGLN2, SLC25A6, SLIRP, CLCN1, SOD2, TNFSF13B, ATP5PO, MT-CO1, BLVRB, RPL18A, CD244, PSMB1, CYC1, NDUFB1, RBX1, HNRNPD, TXNL1, RPL7, AIF1, PSME1, RPS3A, UQCRH, HNRNPF, EEF1A1, UBA52, ARL6IP5, TUBA1B, ATP5IF1, CENPW, ATP5F1C, TMBIM4, DEFA4, MT-CO2, C5AR1, VAMP8, MT-ND4, CST7, PYGL, UBE2C, HNRNPU, TPT1, TUBB1, NPC2, S100A6, SDCBP, PIM2, ATP8B4, RPS13, HLA-DRB1, ZNF706, RPL21, NHP2, TXNDC15, TFRC, CCNI, BPI, HSPA5, GUSB, RGS2, CKS1B, RPL10, LAPTM5, RPS2, HLA-E, ELANE, ANAPC11, PRDX1, UQCR11, TSPO, UQCRQ, ZFP36L2, SOX4, RPS17, SNCA, POMP, ARF4, PARK7, CKS2, DNAJA1, S100A4, TMBIM6, SEC11C, STOM, MGST1, RAN, CALM1, CA2, GRN, RPL36A, HLA-DRA, RPL8, PLAC8, RPL13A, NUCB2, COX5B, S100A12, RPA3, MNDA, LRRC75A, SLC4A1, ACTN1, MT-ATP6, RPS27, CFD, HBG1, ATP5MC1, SRP9, RPL29, RNASEH2C, ATP5MC3, PSAP, SEC61B, SLC25A52, FCER1G, PGLYRP1, HSP90AB1, RPS5, UBE2K, KRT10, CD24, TOP2A, SSR4, SEC62, RNASE3, HMGB2, HERPUD1, PRR13, SEC61G, HLA-DPB1, SOD1, CD63, LYZ, MRPL57, ATP5PF, PRDX3, NDUFB3, DUT, NDUFA1, FKBP2, RPL15, TMED10, ELOB, GMFG, HLA-A, SLC25A5, PCLAF, CD74, LGALS12, CCT8, NDUFB2, DERL3, RPL23A, MZB1, RPS21, HLA-DPA1, NAMPT, RPS15A, RETN, CLCN3, FOS, HM13, EEF2, RPS6, NDUFB8, SPCS3, VNN2, PLPP5, TRAM1, CEACAM6, CTSS, HINT1, SNRPD2, COX7B, HSPB1, SPINK2, CAT, RPL14, ANP32B, HMGA1, SLC25A37, SSR3, NDUFA11, ATP5MC2, ATP5F1E, TIMP1, CLPTM1L, HBD, RPL7A, CITED2, GYPB, STMN1, HLA-DMA, DDX5, NDUFB9, MDH1, UBL5, SLC25A51, OST4, ADD3, RPL26, ITM2C, TKT, RPL13, RPL19, CMTM2, MS4A6A, ACTG1, EIF5A, RPL36, CKLF, RPL6, NDUFC1, CTSG, BNIP3L, GCA, APMAP, HSP90B1, KDELR2, RPS7, ALOX5AP, RPS18, XBP1, HBM, CA1, RPS8, MT-CYB, RPS29, NDUFA6, RPS14, HSPD1, MT-ND2, GYPC, CANX, NPM1, MRPL52, UQCR10, DUSP1, SSR2, MRPL33, SNRPG, CSTA
